Paper: PMC10924855
Gene lists read by software from the paper's tables and supplementary files (Rummagene). Names were converted to human gene symbols, whatever the organism studied; row order is not kept.

Column: prbm-17-945.nxml-Table_2-Unnamed_0
Genes (5): ERMAP CS TFF2 MID1 TRA
